Gene lists read by software from the paper's tables and supplementary files (Rummagene). Names were converted to human gene symbols, whatever the organism studied; row order is not kept.

Genes (25): SLC22A5, HAMP, MYD88, CCR6, IL23R, ABCB1, ATG16L1, BMP2, JAK2, LRRK2, IFNG, CARD14, IL17A, HPRT1, SLC40A1, MICA, DLG5, ESR1, ACTB, CAMP, TNFSF15, NOD2, IL17F, SLC22A4, STAT3
Column: WJCC-7-2463.nxml--Symbol
Caption: was stored at -80 °C for later use. We used a microarray panel of **2**  Panel of the 24 genes investigatedHPRT1ACTBSLC40A1ABCB1SLC22A5SLC22A4CCR6IL17AIL17Fcells.STAT3MICAMYD88pathwaysIL23RJAK2IFNGCAMPCARD15DEFB4HAMPLRRK2TNFSF15CARD14ATG16L1ESR1BMP2DLG5

Paper: PMC6745337
